Paper: PMC4311508
Source: Rummagene, which extracts columns of genes from supplementary tables. Genes are given as human symbols even where the study used another organism, and not in the table's order.

Column: 13059_2014_570_MOESM8_ESM.xlsx-ncrna_novel_winferredfuns_rho2-Unnamed_4
Genes (668): EMX2 MAP6 TOMM40L NPHP3 ARHGEF10L AFF2 ELMO1 NRXN3 SLC2A4RG IL13RA1 CSTF2 SH3BP5 ABHD12B SNAPC2 MCC CHD2 CDK12 SHROOM2 RGS20 PTPN22 POLR3D DBH FARP1 RABL6 GEMIN7 RTN4 FGF10 DDX39A TM9SF3 FANCL BCDIN3D PPP1R1B PPDPF LAMC3 MAP3K9 ELOVL3 RFX2 TIMP3 SSBP2 STARD9 DDIT4 P2RY4 WDR35 ACOX2 PUM3 PHLDA2 INA TMSB4Y UTP11 RAB31 JAM2 ABCF2 SPRR1B SPSB3 GABRP OSR2 SLC9A3 SMIM26 ANKRD23 MAP4K4 WSB1 TP73 SEC31B ARSD RRP9 SOX7 CNN1 OVOL1 TTC14 CYP2W1 LCOR USP3 SSPN RHOG MYO15B CACTIN TRIM52 ELOVL7 ZNF607 ZNF721 TAX1BP1 ZBTB37 ARL8B PRKG1 DSG3 PIK3C2A GPRASP1 SPON1 SLC18B1 TAF1C ZNF862 TBC1D10B GRB14 ZNF528 DIAPH2 SLC16A10 PRKCZ KATNBL1 AAMDC XPO5 BAHD1 SIN3B LMLN PRDM1 FHL1 DNAJC7 RNF128 XPC AADACL2 CRTAP ZNF260 ZNF22 WNT5A SQOR FOXO1 NIPAL4 AWAT2 DCHS1 ITGA10 D2HGDH ACTA2 PHYHD1 CHRNA9 TMEM91 EXOC7 HOXC10 TBX5 DNAAF3 KLF16 CALM3 PINX1 THAP7 EDARADD NRIP1 PDZK1IP1 ARHGEF18 MAML2 FOXI3 EFTUD2 GNA15 CSTA THAP4 ADSS1 NPAS1 CD3D CCT6A MUS81 ELAPOR1 GATA2 JRK NEFL SLC25A13 ENKUR WNT7B PSMD11 CARD8 TCN1 ZNF337 DCD KCNJ15 SNRNP70 HOXC13 DCST2 MTSS2 KRT73 CTNND2 SENP7 CHP2 GAN TMPRSS11E ZNF333 AGO4 CST6 SPOP MYO1B AUNIP TMEM42 ROS1 LVRN H1-10 GRIFIN MMP12 RPL35A TMEM63C SEMA3B BBS10 SLCO4C1 TNK2 ID4 TTC1 CNFN ACE2 CCT3 TMX3 TXNDC17 ATP5MK NFE2L1 CCNL1 TNFRSF21 CDON B3GALT4 EPHB2 PRC1 SSR1 CYP2S1 THAP9 STAM AKT1S1 CLDN1 AFF3 GPR12 IL17A PTPN21 PTGR1 GART EDA ZNF704 ARHGEF26 HSPA12A ZDHHC9 PUSL1 TMEM165 PSMB8 TMEM116 PLCH2 NAV1 CLMP CCNF CMYA5 MTLN CACNA1H PXN PPARD SYN2 PPOX NOD2 MYBL2 OLFML1 KCNK10 ACSBG1 RAI2 TOM1 NKTR MOAP1 NFAT5 PLPP3 ZNF32 CYP1B1 HAS3 TMEM43 LIF RARA PIM1 NABP1 ZNF397 PLEKHH1 RAB10 TYMP SYNGR1 AP2S1 CACNA2D2 NINJ2 SPPL2B HOXA11 PLA2G4E DNM1L FAR2 JUNB KIZ SLIT3 SLC29A1 TRIM15 UHRF1 DNAH8 KIAA1549L RALB DNAJC5 AIP KANK2 HAND2 PPM1F ODAD4 EHD2 CCT5 LAMTOR4 KDM4B PLLP CNN2 PRDX1 FAN1 GINS4 UBE2D3 DIPK1B DUOXA1 BEGAIN ELMOD1 C1QB MIDEAS TFPI YY1 RNF222 ALOX12B SCML1 KLK10 GAPDHS SLC39A6 EPB41L4A SYT17 LAD1 PADI2 DMXL2 CHN2 WLS TARS1 CCS PPP1R3B HEPHL1 TPGS1 RBMS3 WNT2B CORO2B SRPK1 TRPV3 ADIPOQ ZNF865 TRPM1 FADS2 HDHD2 GRWD1 CD34 UGP2 MON1A ACP3 KCP GSDMB DGAT2 LRFN5 FOXI1 KPNA5 KIF2C REEP6 ATP6V1G1 TIGIT LCE3E RNPEPL1 CTDSPL ZNF883 NDUFB2 MAMDC2 PIP FLG2 UPF1 SELENBP1 MACROH2A1 LCE1F SLC27A2 DSEL C1QTNF6 UGT3A2 CWH43 CNGB1 PLCB4 CDC42EP1 SAMD4B ATP6V0A4 CRACR2B RNF223 POP7 LENG9 ZFP28 TMEM201 SMIM19 DENND5B MED8 CBFA2T3 SOX5 CKAP4 SNX8 ETNK1 IER3 ITSN2 ADAD2 ATP6V1C2 JPH2 GABBR1 TWIST1 PRSS22 ARB2A CGGBP1 ING4 NREP BCAN HSD11B1 HSF4 CHI3L2 LYN TRAF4 TMEM47 HAO2 ZCCHC24 TMEM106B MKRN3 LCN2 EHF TRMT13 LRP4 TRPC1 CRACR2A CD164L2 KPNA3 RGMB GRIP2 PTBP2 ENHO CPTP PECR MRPS15 KLF8 CHRM3 PAK3 HIC1 FAM13A SEMA6C PIEZO1 CHRM1 POC1A MLXIP CRABP2 PCP4 AK7 MPZL3 RPS21 GNL3 ZNF57 ACMSD MAN2A2 LOXL4 EMC10 SLC6A14 ITGA9 HSPH1 ZIK1 IL37 IGFL1 CRAT TTLL3 NEURL4 FRMD4A AURKAIP1 ZNF121 PRICKLE1 SOAT1 FMNL1 TEPSIN MARK2 HOOK1 AHCY LUC7L CCDC50 FYB1 LRRC32 CCNE1 ATP2A2 IL19 SERINC5 CEP95 UBE3C NACC1 HRH2 ASIC2 SMARCA5 NCALD ZEB2 CDHR1 EID2B UBXN8 RBM12B IL36G PRKCQ TBX15 IRS1 MYO9A PSMB2 PRRC2A CNGA1 KIAA1217 PPARG MUC12 ADCY2 CASP8AP2 TBL1Y PRSS27 TMEM107 CIC PURB ZNF638 TMPRSS6 SKA3 RAPGEFL1 NOP14 ATP10B UPK1A ARG1 LPP COPS3 PJA2 RHOBTB3 CTU1 KCNA6 ITPRIP DNM1 PYCR1 LGR5 ADAM19 NFIX PPP4R1 ENTPD7 BCAR3 DBX2 KCNIP2 PTRH1 MYH11 CCND1 TC2N TLN2 TAF7 LARP4B ADCY8 FBXO24 ZFX ZNF12 NUDT16 SEMA5A SLC8A1 DGAT2L6 FGF11 HOMER3 DEDD IYD SLC4A2 EDAR TM4SF19 PPIL1 TMPRSS11D CCDC86 MAZ CHRNA5 CGNL1 SLC28A3 PGGHG PCSK7 ATP12A BST1 LIMD1 GATM HMOX1 SCOC CAMSAP3 PELI2 CBX6 SAMSN1 ERMAP WARS1 GJB6 AP1G2 GATA3 TTBK2 WNT2 GOT2 ZNF573 ZNF518A IRX6 NR3C2 ABCA3 GPRC5D MORC2 RAB5B SDR9C7 ATG9B MYLK GPD1 BRF2 HGD HECTD4 MAP3K14 ZNF34 TSHZ2 ITPRIPL2 NPLOC4 PDE10A SLC25A10 PSME3 ABCC1 POLD1 NEURL1B SLC26A4 IL17F IRX1 SLC5A1 HOXA10 DNMBP ZNF606 TTC39A FBXO9 PKD1L3 ZNF420 ZNF473 PNPO CDC42EP5 MEOX1 BTC OGFRL1 EZH1 WFIKKN2 SLCO4A1 EHBP1 IGFL2 HMBOX1 FAM234B PARP15 MOGAT1 NEDD9 FAM110C KRT82 OCIAD1 SYNE1 CHD9 NETO2 CCNK PUDP SPRR2G DSG1 IRAK1 ARSF TMPRSS2 L3MBTL1 S100A8 TK2 PACS1 RGS3 DZIP1L RELL2 USP33 P4HB CBY1 PITPNM1 PPP1R35 ATF7 SLC12A2 HEXIM1 LDB3 RND1 RNF150 ZHX3 GFER LRATD2 ZNF598 MYH3 SLC46A2 NFKB1 ZNF787 CALHM6 TGFB2 GAL ALCAM MED1 CDO1 MXD4
